Paper: PMC9392749
Gene lists read by software from the paper's tables and supplementary files (Rummagene). Names were converted to human gene symbols, whatever the organism studied; row order is not kept.

Column: 41467_2022_32649_MOESM5_ESM.xlsx-Sheet1-Unnamed_2
Caption: of two independent pairs of GFP- and POU5F1B-overexpressing SW480 and of control and POU5F1B-knockdown LS10**3**  Supplementary Data 3
Genes (84): MARCKS MAPK9 FKBP11 RBMS2 SEC14L2 FUCA1 CTNNA1 YARS1 CAVIN1 SLC38A2 PDLIM1 UTRN PTK2B GPT2 ABAT TFRC ATP1A3 VCL RP9 SLC1A5 TPM1 ATP2B4 SERPINA1 ANXA1 PSAT1 IFRD1 NXN MSX1 CST1 LPCAT2 GM2A NT5E HPDL EHD1 VPS13D GPRC5C TNFAIP2 CBS NPC2 MTHFD1L MTHFD2 UGP2 ASNS DDAH1 CTSB EDAR SEPTIN8 ASS1 PSPH GSDMA CAV1 PYCR1 BET1L CD46 GSN NMNAT3 RCN1 SELENBP1 SRM ICAM1 NQO1 ABHD6 PPP1R37 SERPINE1 PRDX5 EIF5 CAVIN3 P2RX4 GDA L1CAM TRPV2 CTSZ TNS3 PPME1 HPGD SLC7A1 PLCB4 S100A13 UTP14A ROCK2 VAV2 ELMO3 EPPK1 IGFBP7

Column: 41467_2022_32649_MOESM6_ESM.xlsx-Sheet1-Unnamed_2
Caption: computational analysis on lysates and supernatants of two independent pairs of GFP- and POU5F1B-overexpressing SW**4**  Supplementary Data 4
Genes (366): EPB41L2 MBOAT7 SNX17 DYNLRB1 UCK2 ARHGAP17 HAGH IL33 STT3B TMCC3 PHKA2 TRAPPC10 TPMT PAF1 ANXA3 AACS APP CDK4 CLIC4 CALCOCO1 ARL2BP PLS1 NECAP1 ITPR2 S100P SQSTM1 ARG1 SMCHD1 PKP1 KIF2A NUDCD1 ATP13A3 LRCH1 JPT1 SHB HSPA5 SLC3A2 KANSL3 NT5DC1 KPRP FABP5 THBS1 SMARCD1 TRIM16 DNAJC17 CDKN1B CTSZ SORD RAB2A SATB2 AZGP1 ZMYM4 MVP SERPINB9 ARHGAP26 PDXDC1 TASOR DSG1 OASL BCAM PTK7 TMEM181 PDP1 RIMOC1 NEDD4 CDC123 KHK PDLIM5 ESYT1 SNX27 AKR7A3 DEK JUP GAA LAMB2 AMPD2 NPC2 TTC38 SEC24A TIMP1 PKM PECR PTGFRN ARID3B BZW2 RPRD1B PLEK2 FGD4 OTUD6B PARP1 APOD TCIRG1 UBR4 PRDX5 GNPNAT1 CASP14 CTSB SERPINB5 LRP10 ADSS2 ABCC3 DDX21 PLA2G15 CDC42 DOCK9 IFNGR1 CEMIP GDE1 TUBB3 LPP SPAST TNS3 MFN1 MISP NQO1 DDAH1 SERPINB3 TSR3 TESC ERAP2 PSMG2 TK1 SRSF9 L1CAM PSAP NES NEMF HK1 GOLGA1 PNP H1-10 HECTD1 SLC7A6OS SCD CYFIP2 RFX5 PDK2 S100A14 HMGCR PKP3 GOT2 FAR2 XPO7 CAVIN1 NUP210 GNE SLC38A2 ROCK2 SORBS2 CEP350 PTGR1 CLU EPDR1 SUZ12 TOP2B COQ7 S100A4 FRMD5 MYO1E PTRH1 TRAPPC9 RBM27 LGALS3 HEATR3 ALDH3A1 GPCPD1 CLASP2 ACSF2 RBM47 SATB1 CARNMT1 APLP2 TGM2 HMOX1 SUN1 COX17 CAB39 AGFG1 ANKZF1 SEMA7A SCARB1 AP2A2 ACLY IFITM3 TSPAN6 HK2 SFXN3 ROCK1 DUSP3 SUGT1 FYCO1 PANK4 RRM2B RALGAPB CALML4 GNG7 CPS1 FKBP4 SDCBP2 FUCA1 MRTFB DCUN1D5 FGFBP1 MACC1 GRWD1 TMEM59 ZNF185 PCBP1 TRAM1 COIL CIT RALGAPA1 TWF1 ALDH5A1 SDC4 GSDMA CDC25C S100A11 FTH1 ANKRD22 PPID S100A16 CTR9 NEK9 PTK6 ERC1 DCTPP1 LAD1 SHTN1 PLBD1 TMX4 SERPINA1 POGLUT3 SELENBP1 CA9 PAPSS2 CLDN3 MUC13 MYCBP2 GATAD2B LAMB1 GRB2 GALNT5 ISG20 CDK6 POLR3B POMP ACOX3 IDH3B VPS4B ZNF622 CDYL CEACAM5 RDX UCHL1 PDZK1 RPRD2 PPAT MET STOM CD99 KIFC3 ETNK1 NLRX1 GNPDA1 TMEM35B LBR ERI1 RP2 RHOB SYNE2 IFITM2 DSC1 CGGBP1 ATXN10 NHERF1 TULP3 PDPR DOCK8 TXNRD2 KIAA1671 PRKAR1A MYO1A MPG CXorf38 SH3YL1 CCDC88C FUT3 APOE PRDX3 MBNL1 TGM3 MUL1 FLOT1 CIAPIN1 CADM4 SUCLA2 PTPRA APOBEC3B CALU SUN2 CCND1 ANO6 RAB8A MTPN NSD2 TLR3 SORT1 LPXN METTL17 CASP3 PSMG1 SLC27A2 AGT MYO5A ARHGAP1 LRRFIP1 HP1BP3 PKP4 APOL2 CTBS G3BP1 EZR DDI2 LGALS4 FNDC3A MARCKS MYO10 PCNA WASF2 AGR2 S100A9 G3BP2 HSPB1 DCAF8 DSC2 CD2AP GFPT1 DDC RBM26 TAGLN TOR2A FABP1 RAI1 AK3 ENO2 ASS1 CAT RIPK1 TRPM4 GIPC1 CCND2 FTL S100A8 UQCC1 PDHX LPGAT1 ALAS1 ELP1 MAPKAPK2 PBRM1 UGT8 GBA1 KEAP1 PGRMC1 CTSH

Column: 41467_2022_Article_32649.nxml--Gene; 41467_2022_32649_MOESM4_ESM.xlsx-trans_39_chimeric_translated_xl-Unnamed_3
Caption: analysis of previously published RNA-seq data from primary tumors and matched normal colon of 30**1**  Thirty-nine TcGT-transcribed genes were detected in more than 20% of CRC tumors and less than 10% of normal colonsPOU5F1BHTR1DSLCO1B3CMTR1ABLIM2NCALDSLC22A3PMPCBCAPN12FGGYTRAF2ATP5J2RNF43EDARTM9SF2CEP72TSSC1KRT8WFDC3PALD1SBF2SPACA3MCCC2POMZP3TNRC18BMP7ABHD2TGIF2ST3GAL2ZNF283ADAP1CLSTN3CLDN4FAM110ADAP3PTPDC1PMFBP1TXLNGZNF710
Genes (39): CMTR1 TM9SF2 MCCC2 DAP3 HTR1D ABLIM2 PMFBP1 PTPDC1 KRT8 SLCO1B3 WFDC3 CAPN12 EIPR1 TXLNG CLSTN3 ZNF710 BMP7 EDAR ZNF283 SLC22A3 RNF43 TGIF2 SBF2 NCALD ABHD2 POMZP3 FAM110A PMPCB SPACA3 POU5F1B ST3GAL2 CLDN4 ATP5MF PALD1 FGGY TNRC18 TRAF2 ADAP1 CEP72

Column: 41467_2022_32649_MOESM7_ESM.xlsx-Sheet1-Unnamed_2
Caption: Our SILAC-based comparison of the supernatants of POU**5**  Supplementary Data 5
Genes (36): LTBP2 CRIP1 ADM NAGLU GDA TNC NT5E CCDC3 JAG1 FBP1 SELENBP1 ABAT CST6 PSAT1 ANXA1 FBLN1 PIR ESM1 GUSB GCHFR CNDP2 ASNS AREG COL1A2 TNFRSF21 SORD C3 CRIM1 FUCA1 CLIC3 IGFBP7 AZGP1 SEMA7A MAMDC2 SPOCK2 FABP1

Column: 41467_2022_32649_MOESM8_ESM.xlsx-Sheet1-Unnamed_2
Caption: and 73 proteins POU5F1B-upregulated proteins, respectively (Fig. 5e, d and Supplementary Data 5 and **6**)  Supplementary Data 6
Genes (144): NT5E BRD3 ALDH3A2 NUDCD3 HSPB1 TCERG1 TFPI CLU PCF11 FOLR1 AIFM1 BAIAP2 NUMA1 DSP TCOF1 FBLN7 CCN1 RNASE4 RTN4RL2 IGFBP6 U2AF2 TRIM25 SPARC TUBB3 EXTL2 PTK7 ARG1 SH3GLB2 PTPRB AAGAB LAMC2 PTBP1 NOLC1 FUBP3 CLSTN3 SMPDL3B CD82 PPBP CAVIN1 TGM2 EPS8 BMP1 ERAP2 TSPAN9 BZW2 CST6 GABARAPL1 ATRN HNRNPF BTD LRG1 C1RL DPEP1 PRR9 WDR83 GALNT16 PICALM PDGFRB SERPINB9 ALDH3A1 HAPLN3 NDST1 CAPNS1 IL1RN MELTF CD59 CAPRIN1 SATB1 GPRC5A PGRMC1 SULF2 LAMB2 ARAP1 BAMBI CAPN2 MMP1 CADM4 F10 CATSPERT YIPF3 NOTUM MARCKS IL18 MST1 CDK4 RAB7A MFGE8 LTBP1 IGFBP7 MBTPS1 ABCB1 CDK6 CASP14 DSG1 MAPRE1 GNPDA1 TLN1 TNC TGOLN2 APOE POR IGFBP5 RBM26 CD2AP KRT18 JUP IVL CELF1 SUGT1 GTF2F2 SNX5 SATB2 GLCE ALPG C1R POF1B COL5A1 WDR43 SLC38A10 MEGF8 EGF TIMP3 MERTK SERPINB3 VGF HNRNPH1 C1S PTBP3 CASP3 C8G ERAP1 LRRC59 TWF1 AIMP1 BCAM BTN2A1 A2M SERPING1 S100A9 RAB4A CAPN1 ACP7 ULBP3 LYZ
